Paper: PMC4426938
Source: Rummagene, which extracts columns of genes from supplementary tables. Genes are given as human symbols even where the study used another organism, and not in the table's order.

Column: cin-14-2015-033.nxml--GENE
Caption: in the δ-DLDA-11 signature, we detailed the characteristics of the 11 selected probesets in **Table 6**  Detailed caracteristics of the δ-DLDA-11 signature. This table contains descriptions of the 11 probesets of highest contributions to the interclass distance unveiled by our predictive modeling on Dataset VI (rank of the probesets following our prioritization by δ scores, names of the targeted genes, Affymetrix references of the probesets, values of their contributions to the interclass distance, and P-values to a t-test). In bold are the genes of the 11 δ-signature that were neither member of DLDA-30 nor bi-majority-30 signaturesESR1BTG3MELKMETRNGAMTMAPTAGR2SOX11TBC1D9SCUBE2
Genes (10): MELK TBC1D9 SOX11 BTG3 MAPT METRN SCUBE2 ESR1 GAMT AGR2
